Paper: PMC6635378
Source: Rummagene, which extracts columns of genes from supplementary tables. Genes are given as human symbols even where the study used another organism, and not in the table's order.

Column: 41598_2019_Article_46492.nxml--Gene
Caption: Sequences from the transcriptome assembly were used to design forward and reverse primers (Table **1**)  Primer sequences used for RT-qPCRUbiquitinR:HMOX1FerritinPNLIPRP1COXHMGCS1HNF4ANPC2MOXD1DUOX
Genes (6): HMGCS1 NPC2 HMOX1 HNF4A PNLIPRP1 MOXD1
